Gene lists read by software from the paper's tables and supplementary files (Rummagene). Names were converted to human gene symbols, whatever the organism studied; row order is not kept.

Genes (8): ARMS2, ABCA4, NELFE, CFH, HTRA1, C2, C3, TLR4
Column: jcm-12-00295.nxml--Gene

Paper: PMC9821027
